Paper: PMC10653021 (part 1 of 2)
Source: Rummagene, which extracts columns of genes from supplementary tables. Genes are given as human symbols even where the study used another organism, and not in the table's order.

Column: BLOOD_BLD-2022-015451-mmc1.xlsx-supplemental_Table_6-Unnamed_8
Caption: Supplemental Tables 1-13
Genes (824): ABCA7, ABT1, ACACA, ACADL, ACRBP, ACSF3, ACSL3, ADAM29, ADAMTS13, ADAMTS17, ADAMTSL2, ADCY2, ADGRE2, ADH1A, AGBL1, AGL, AGRN, AHCTF1, AHNAK, AHNAK2, AK2, AK9, ALPG, ALPI, ALPK2, ANGPT4, ANK3, ANKEF1, ANKFN1, ANKFY1, ANKLE1, ANKRD13D, ANKRD30BL, ANKRD36, ANKRD36C, ANKRD52, ANKRD55, ANP32D, ANTXRL, AP1G2, APH1B, API5, APLP2, APOBEC3D, AR, ARFGAP1, ARHGAP19, ARHGAP24, ARHGEF10, ARHGEF18, ARHGEF19, ARHGEF33, ARHGEF39, ARHGEF40, ARID1B, ARMH3, ARR3, ASL, ATAD3B, ATF1, ATM, ATP2B4, ATP9A, ATRN, ATXN1, ATXN2, ATXN3, ATXN7, BBS9, BCAN, BCAS3, BHLHE41, BHMT, BLM, BMP2K, BMP8B, BOC, BORCS5, BRAT1, BRD2, BRPF3, BSN, BUD23, C16orf90, C16orf96, C1orf167, C3, C4orf54, C6orf52, C9, CAB39L, CACNA1B, CACNA1G, CALHM3, CAMKMT, CAPN2, CAPN3, CAPS2, CARD11, CASZ1, CATSPERG, CBR4, CBX2, CC2D2B, CCDC102A, CCDC170, CCDC178, CCDC188, CCDC30, CCDC80, CCDC97, CD200R1, CD27, CDAN1, CDC20, CDC42BPA, CDC42EP5, CDC50A, CDHR2, CDK13, CDK19, CDO1, CEACAM20, CEL, CELA3A, CELSR1, CELSR2, CEP170B, CEP192, CEP295, CFAP54, CFAP65, CHD5, CHFR, CHMP2A, CHRNA10, CHST11, CHST13, CHST6, CHST9, CIITA, CIZ1, CKAP5, CLUH, CMKLR1, CNGB1, CNNM1, CNOT2, COL18A1, COL6A6, COX20, CPA4, CPA5, CPD, CPEB2, CPEB3, CREB3L1, CREBBP, CROCC2, CRTC3, CRY2, CRYBG3, CSF1R, CSMD1, CSPG4, CSRNP3, CTNNB1, CTSF, CWF19L1, CXCR5, CYP2A13, CYP2W1, CYP4F22, CYS1, DAO, DCC, DCHS1, DCLRE1A, DDHD2, DDX54, DGKZ, DHX33, DIAPH1, DIO1, DIPK1B, DIPK1C, DLEC1, DMRT3, DMXL1, DNAH17, DNAH3, DNAH7, DNAJC25, DNASE2B, DNER, DNM2, DNMBP, DNMT3A, DNTT, DOCK8, DPH5, DRC9, DRD5, DSG3, DST, DUSP15, DUSP21, DYSF, ECEL1, ECSIT, EEF1A1, EFCAB5, EFNB3, EHMT2, EIF2AK4, ENAH, ENTHD1, EP400, EPHA5, EPHB2, ESX1, ETNK2, EZH2, F3, FAM114A2, FAM120B, FAM120C, FAM171B, FAM186A, FAM186B, FAM53B, FAM78B, FAS, FAT4, FBRS, FCGBP, FCRL6, FER1L6, FFAR3, FGD2, FGD6, FGFR1, FGL1, FHAD1, FLG, FLT1, FN1, FNDC11, FNDC7, FOXQ1, FREM3, FRMD4A, FRMPD2, FSD1, FUZ, FYCO1, GALNT2, GALNT6, GARIN4, GCFC2, GGT1, GGTLC2, GIPR, GJB6, GJE1, GOLGA6B, GOLGA6D, GOLGA6L10, GOLGA6L2, GOLGA8J, GOLGB1, GP2, GPR162, GPR174, GPR20, GPR45, GPR50, GPRC5D, GPT, GRHPR, GRIA1, GRIK4, GRIN2A, GRIN2C, GRM6, GYPB, H1-2, H1-4, H2BC17, H3C1, H3C13, HAGH, HAO2, HEG1, HIVEP3, HLA-A, HLA-DQB2, HLA-DRB1, HLA-DRB5, HMCN1, HNRNPCL3, HNRNPUL1, HRNR, HROB, HSDL2, HSPA8, HTR1E, HTT, HVCN1, HYDIN, IDH2, IDUA, IFNA7, IGF2BP1, IGF2R, IGFN1, IGLL5, IGSF10, IGSF9, ILKAP, INSL6, INSR, IQCN, IRAG1, IRS2, IRS4, IRX4, IST1, ITIH5, ITPR1, JCAD, JPH3, JUND, KANK1, KCNAB3, KCNG4, KCNN2, KCNV2, KDM2A, KHNYN, KIAA0753, KIAA0930, KIAA1143, KIF21A, KIF24, KLF14, KLF18, KLHL17, KLHL21, KLHL33, KLHL42, KLRC2, KMT2A, KMT2B, KMT2C, KMT2D, KNDC1, KNOP1, KPNA2, KPRP, KRAS, KREMEN2, KRT18, KRT19, KRTAP1-5, KRTAP10-7, KRTAP4-3, KRTAP5-3, KRTAP5-5, KRTAP5-8, KRTAP9-2, KRTAP9-4, KTI12, LAD1, LAMA1, LARP1, LATS1, LCE1F, LCK, LCT, LHX3, LIAT1, LILRB2, LILRB4, LMLN, LMNB2, LMO7, LPA, LRFN5, LRRC10B, LRRC27, LRRC37A2, LRRC8A, LRRIQ1, LRRK1, LRTM3, LSM12, LTB4R2, LTF, MAGEB3, MAGEC1, MAGI1, MALT1, MANSC1, MAP10, MAP1B, MAP2, MAP3K11, MAPK15, MAPK9, MAPT, MAZ, MCM2, MDH1B, MECR, MED15, MED25, MEF2A, MEF2B, MEGF8, MGAM, MGAM2, MIER2, MIIP, MKI67, MLH1, MLX, MPRIP, MRAP, MS4A12, MSL2, MUC12, MUC13, MUC2, MUC3A, MUC4, MUC5B, MUCL3, MXRA8, MYC, MYH13, MYO16, MYO5C, MYOM3, MYT1, MZF1, N4BP2, NACA, NACAD, NAP1L3, NASP, NBPF11, NBPF14, NCKAP5, NCOA3, NDST4, NDUFAF8, NDUFS8, NECTIN1, NEIL1, NEK10, NEK5, NES, NFRKB, NFX1, NIPA1, NIPSNAP3A, NKTR, NLRC3, NME8, NOC2L, NOL9, NOLC1, NOMO1, NOTCH1, NOTCH3, NPIPB11, NPIPB12, NPIPB15, NPIPB4, NPIPB6, NPW, NR1D1, NRL, NRN1L, NTSR1, NUDCD1, NUDT17, NUP205, NUP210, NUP62, NWD2, OBI1, OBP2A, OBSCN, OCA2, ODAD2, ODF2, OMA1, OR10G4, OR10H1, OR10H4, OR10Z1, OR13C2, OR13C3, OR2G6, OR2L8, OR2T12, OR2T33, OR2T34, OR2T6, OR2T7, OR2T8, OR4X1, OR51T1, OR52B4, OR5H14, OR5H6, OR5L1, OR6C6, OTOF, OTOG, OTOGL, OTOP1, OVGP1, PADI1, PANX3, PAPPA, PARP12, PARP4, PBXIP1, PC, PCDHA7, PCDHA8, PCDHB2, PCDHB4, PCDHGA5, PCDHGB6, PCK2, PCLO, PCNT, PCNX3, PDE1C, PDE4DIP, PDIA5, PDLIM5, PDPR, PDXDC1, PEAK1, PHF6, PHRF1, PIEZO1, PIK3CD, PILRB, PIMREG, PIP5K1B, PKD1, PKN3, PKP1, PLA2G4D, PLA2G4E, PLAGL1, PLCH2, PLD1, PLEK2, PLEKHA4, PLEKHH1, PLIN4, PLSCR2, PLXNA4, PLXNB2, PMS1, PNLIPRP1, POLE3, POLR3A, POM121C, POTEF, POTEJ, POTEM, POU5F1, POU5F1B, PPARGC1B, PPAT, PPIP5K2, PPP1R2, PPP1R9A, PPP2R5A, PRDM15, PRDM4, PREX1, PROSER1, PRPS2, PRR23C, PRRC2C, PRRT2, PRSS23, PRSS3, PRSS53, PRSS55, PRSS56, PRX, PSG3, PSG6, PTGES2, PTH2, PTPN6, PTPRF, PTPRG, PTPRK, PTPRN2, PZP, RABL6, RAI1, RBBP6, RBBP8, RBM28, RBP2, RDH13, REG3A, RELT, REM1, RERE, REST, REV1, REXO4, RFX5, RGL4, RGPD3, RHOA, RHOBTB3, RIMBP3, RIN1, RNF157, ROBO4, RP1L1, RPTN, RRBP1, RREB1, RSL1D1, RTCA, RTKN, RTL1, S100A8, SAC3D1, SAFB2, SALL1, SAP25, SCAF11, SCAND1, SCARF1, SCN11A, SCRIB, SDF4, SEC22C, SELE, SEMA4B, SERPINB7, SETD2, SEZ6L2, SF3A2, SFMBT2, SFT2D3, SGPL1, SGPP1, SH2D5, SHANK1, SHANK3, SHMT1, SHMT2, SHROOM3, SIPA1L3, SLC12A1, SLC25A48, SLC25A51, SLC26A4, SLC38A1, SLC45A3, SLC4A7, SLC5A11, SLC5A8, SLCO2B1, SLCO6A1, SLFN5, SLITRK3, SMCHD1, SMG5, SMPD2, SNRPA1, SOX1, SPHK2, SPIDR, SPIRE2, SPMIP2, SPOCD1, SRSF3, SSBP3, SSC5D, SSTR1, STAB2, STARD9, STEAP1B, STK36, STKLD1, STRADB, SULT1A1, SUPT20HL1, SURF2, SUSD5, SWAP70, SYNE2, SYNPO2, TACC2, TAGAP, TAOK3, TAS1R2, TAS1R3, TAS2R16, TASOR2, TBC1D1, TBC1D3L, TBCE, TBL1XR1, TBP, TCAF2, TCHH, TCHP, TDG, TDRD10, TEDC2, TENM3, TET2, TEX13C, TEX9, TFG, TGM1, THAP11, THBS4, THSD7A, THUMPD3, TICRR, TMEM178B, TMEM191B, TMEM191C, TMEM247, TMEM94, TNFRSF10C, TNFSF14, TNIK, TNKS2, TNS1, TONSL, TPD52L2, TPRX1, TPSAB1, TPTE, TREM2, TRIM22, TRIM50, TRIM51, TRIM64C, TRIM66, TRIM74, TRPC5, TSPAN18, TTBK1, TTC17, TTLL8, TTN, TUBGCP3, TUSC3, UACA, UBE2A, UBE2O, UBE2R2, UBN2, UBR4, UGT8, UPF3A, USF3, USP17L11, USP17L17, USP34, USP44, UTP4, VCX3A, VCX3B, VEZT, VPS13A, VWCE, WDFY3, WDR18, WDR31, WFDC1, WWTR1, XDH, XIRP2, ZBTB33, ZBTB7A, ZCCHC7, ZDHHC3, ZFC3H1, ZFHX4, ZFYVE1, ZHX3, ZIC5, ZMAT1, ZNF17, ZNF208, ZNF212, ZNF219, ZNF335, ZNF366, ZNF445, ZNF507, ZNF557, ZNF611, ZNF749, ZNF785, ZNF790, ZNF845, ZRSR2, ZSCAN31, ZSCAN4, ZZEF1

Column: BLOOD_BLD-2022-015451-mmc1.xlsx-supplemental_Table_7-Unnamed_1
Caption: Supplemental Tables 1-13
Genes (30): ADAM28, B2M, BOD1L1, CCR7, CD22, CD24, CD55, CD59, CD74, EPB41, GABARAP, GSN, HLA-B, HLA-C, HLA-DPA1, HLA-DPB1, HLA-DRA, HLA-DRB5, JCHAIN, LUC7L3, MT-ATP8, NAP1L1, PLAC8, POLD4, REL, SAMSN1, SLC37A3, TRIM22, VAV3, ZFP36L1

Column: BLOOD_BLD-2022-015451-mmc1.xlsx-supplemental_Table_7-Unnamed_8
Caption: Supplemental Tables 1-13
Genes (665): AAMP, ABCB4, ABHD14B, ABHD17A, ABI1, ABTB1, ACADVL, ACAP1, ACBD3, ACP5, ACTB, ACTG1, ACTN4, ACTR3, ADAM28, ADIPOR1, ADK, ADRM1, AIDA, AIG1, ALDOA, ALOX5, AMD1, ANKRD11, ANKRD12, AP1B1, APH1A, APLP2, APPL1, APRT, ARF1, ARGLU1, ARHGAP17, ARHGAP24, ARHGDIA, ARID1B, ARID4B, ARID5A, ARL4A, ARL4C, ARL6IP1, ARLN, ATF7IP, ATOX1, ATP5F1B, ATP5MF, ATP5PO, ATP6AP1, ATP6V0B, ATP6V0C, ATP6V0D1, ATP6V0E1, ATPAF1, AUH, AUP1, B2M, B4GALT1, BABAM2, BANK1, BCAP31, BCL2, BCL6, BCL7C, BEND5, BIN1, BIN2, BLNK, BLOC1S2, BLOC1S6, BMP2K, BOD1L1, BPTF, BRD2, BRK1, BSG, BTN2A2, BTN3A2, C12orf42, C12orf57, C18orf32, C1QBP, C1orf162, CALHM6, CALM1, CALM3, CALR, CAPZB, CAST, CBLB, CCDC32, CCDC85B, CCL17, CCNG2, CCR6, CCR7, CCS, CD19, CD1C, CD200, CD22, CD24, CD40, CD44, CD48, CD52, CD55, CD59, CD69, CD74, CD79B, CD83, CD84, CDC37, CDC42, CDCA7L, CDK2AP2, CDK5RAP3, CDKN2D, CELF2, CEMIP2, CFL1, CFLAR, CHCHD7, CHI3L2, CHML, CHPT1, CISH, CLCN5, CLEC2D, CLEC4A, CLIC1, CLMB, CLNK, CLNS1A, CLSTN1, CLTC, CNPPD1, CNPY2, CNPY3, CNTNAP2, COL19A1, COMMD1, COMMD4, COMMD6, COPA, COPZ1, CPNE5, CR2, CRTAP, CRTC3, CSNK1G2, CSNK1G3, CSNK2B, CSTB, CTDNEP1, CTSA, CTSB, CTSH, CWF19L2, CXCR4, CXXC5, CYB5R1, CYB5R3, CYBA, CYBC1, CYTIP, DBP, DDOST, DDX21, DHX36, DIPK1A, DOCK10, DOK3, DRAP1, DUSP1, DYNLL1, DYRK2, EAF2, EEF1B2, EEF1D, EEF1G, EIF1, EIF1AX, EIF2AK2, EIF2S3, EIF3D, EIF3E, EIF3H, EIF5B, EMD, EMP3, ENTPD1, EPB41, EPS15, ERAP2, ERH, ERP44, ETS1, EZR, FAM107B, FAM133B, FAM43A, FAM50A, FCER2, FCRL5, FCRLA, FERMT3, FKBP15, FKBP1A, FNBP1, FYRD1, GABARAP, GABARAPL2, GADD45B, GAPDH, GBP1, GCSAM, GDI1, GGA2, GLCCI1, GLIPR1, GMFG, GNAI2, GNAS, GNG2, GNL3, GPI, GPR183, GPX4, GRHPR, GRINA, GRN, GSTK1, GSTP1, GTF3A, H1-3, H1-4, H2AC20, H2AC6, H3-3A, H4C3, HCLS1, HDIP1, HEBP2, HHEX, HIPK2, HLA-A, HLA-B, HLA-C, HLA-DMA, HLA-DOA, HLA-DPA1, HLA-DQA1, HLA-DQA2, HLA-DRA, HLA-DRB1, HLA-DRB5, HMGB1, HMGN1, HMGN2, HMGN3, HNRNPD, HOMER2, HS3ST1, HSPA8, ID3, IER5, IFI16, IFI44L, IFITM1, IFNGR1, IFT57, IGFLR1, IL4I1, IL4R, ILK, INO80E, ISG15, ITM2B, JARID2, JCHAIN, JUN, JUNB, JUND, KCNG1, KDELR2, KLF2, KLF6, KMO, KRTCAP2, KTN1, KYNU, LAIR1, LAMP1, LAT2, LCK, LCP1, LDHA, LENG8, LILRB1, LILRB2, LIMS1, LMO2, LNPEP, LPXN, LRRK1, LRRK2, LSM6, LSM7, LSP1, LTAP1, LTB, LUC7L3, LY6E, LY75, LY86, LYL1, LYSMD2, LYST, MACROD2, MAL, MAML2, MAP2K2, MAP3K8, MAP4K1, MARCHF9, MARCKS, MARCKSL1, MAT2B, MBD2, MCL1, MEA1, MEF2A, METTL8, MGAT1, MGAT5, MIF, MILR1, MIS18BP1, MKNK1, MKRN1, MLF2, MOB3C, MRTFB, MS4A1, MT-ATP6, MT-ATP8, MT-CO3, MT-CYB, MT-ND1, MT-ND2, MT-ND3, MT-ND4, MT-ND4L, MTPN, MVP, MX1, MYC, MYCBP2, MZB1, MZT2A, MZT2B, NACA, NAP1L1, NAPA, NCK2, NCOA3, NCR3, NDUFA6, NDUFB8, NDUFV1, NECAP2, NEDD9, NFIL3, NFKB2, NFKBIA, NFKBID, NFKBIZ, NIPA2, NLRC5, NME2, NME3, NOP53, NPC2, NPM1, NSA2, NSMCE3, NT5C3A, NUCKS1, OCEL1, OCIAD2, ODF2L, OPN3, ORAI1, ORAI2, OTUB1, P2RX5, PARP14, PAWR, PCBP2, PCED1B, PDCD4, PDCD7, PDIA3, PDLIM1, PEA15, PECAM1, PFKL, PFN1, PGK1, PHACTR1, PHF1, PHF21A, PHPT1, PIK3R1, PLEKHA1, PLEKHF2, PLEKHO1, PLPP5, PMEPA1, PNOC, PNPLA2, POLD4, POLR2E, POLR2L, POMP, POU2AF1, PPA1, PPDPF, PPIA, PPM1K, PPP1R14B, PPP2CA, PPP2R1A, PPP3CA, PRDX1, PRDX3, PRKCB, PRR13, PSAP, PSMA6, PSMB10, PSMB8, PSMB9, PSME1, PSME2, PTEN, PTMA, PTPN1, PTPN7, PTPRCAP, QRSL1, QSOX1, RAB11B, RAB1B, RAB29, RAB5C, RAB7A, RAC2, RACK1, RALBP1, RAP1A, RASGRP2, RASGRP3, RBM25, RBM38, RBM4, RBM42, RCAN3, REL, RELB, RFTN1, RFX5, RGS1, RGS19, RHOA, RHOF, RHOT2, RIPOR2, RNASE6, RNASEH2B, RNASEK, RNF125, RNF167, RNF181, RNF19A, RPN2, RRAS2, RRBP1, RRP7A, RUBCNL, S100A4, S100A6, S1PR1, S1PR4, SAMSN1, SAP30BP, SASH3, SAV1, SCAMP2, SCAMP3, SDCCAG8, SDR39U1, SEC13, SEC61B, SEC62, SEL1L3, SELENOM, SELENOT, SELENOW, SEM1, SEPTIN6, SERBP1, SERF2, SERINC1, SERINC3, SETBP1, SF1, SF3A1, SF3A2, SF3B2, SFT2D1, SGSM3, SH3YL1, SHISAL2A, SIGLEC10, SIPA1, SKAP1, SKAP2, SKP1, SLA, SLAMF1, SLAMF6, SLC20A1, SLC25A42, SLC25A6, SLC30A4, SLC37A3, SLC44A2, SLFN5, SMAP2, SMARCA2, SMARCB1, SMCHD1, SMIM29, SNX11, SNX2, SNX22, SNX29, SNX3, SNX8, SOCS1, SORL1, SP100, SP140L, SPG21, SPI1, SPIB, SPINT2, SPSB3, SQSTM1, SRSF5, ST8SIA4, STAG3, STAT1, STK17A, STK17B, STRBP, STX7, SVIP, SYNE2, SYNGR2, SYPL1, SYS1, SYVN1, TACC1, TAGLN2, TALDO1, TAP1, TAPBP, TAPT1, TBCA, TCF4, TCIRG1, TCL1A, TGFB1, TGFBR2, TLE4, TLE5, TM9SF2, TMA16, TMBIM6, TMC6, TMEM109, TMEM123, TMEM154, TMEM156, TMSB10, TMX1, TNFAIP8, TNFRSF13C, TNIP1, TOMM5, TPI1, TPP1, TPT1, TRAF3IP3, TRAF5, TRAFD1, TRANK1, TRAPPC5, TREML2, TRIM22, TRIM38, TRIM73, TRMT112, TSPAN13, TSTD1, TTC3, TTPAL, TUBA1A, UBA52, UBALD2, UBE2J1, UBE2L6, UBE2Z, UBL5, UCP2, UNC119, UQCR10, UQCR11, URI1, USF3, USP8, UTRN, UVRAG, UXS1, UXT, VAV3, VCL, VCP, VIM, VMP1, VOPP1, VPREB3, WAS, WBP2, WDFY4, WDR1, XAF1, XBP1, YBX1, YBX3, YIPF3, YWHAQ, YY1, ZFP36, ZFP36L2, ZFPM1, ZNF281, ZNF581, ZNF652, ZNF791, ZNF92, ZRANB2

Column: BLOOD_BLD-2022-015451-mmc1.xlsx-supplemental_Table_7-Unnamed_15
Caption: Supplemental Tables 1-13
Genes (306): ABRACL, ACP5, ACTB, ACTG1, ACTR3, AGPAT5, AIG1, ALDOA, ALOX5, ALOX5AP, ANKRD12, AP1B1, APLP2, APPL1, ARF1, ARGLU1, ARHGDIA, ARL4C, ARPC5, ARPC5L, ATP2A3, ATP5F1B, ATP5PO, ATP6V0C, ATP6V0D1, ATXN7L3B, B2M, BAG1, BLOC1S6, BOD1L1, BPTF, BTN3A2, C1orf162, CACNA1A, CAPZB, CCR7, CD19, CD24, CD40, CD48, CD52, CD59, CD69, CD72, CD74, CD83, CDC37, CEMIP2, CFL1, CHPT1, CISH, CLEC2D, CLNK, CLNS1A, CMPK2, CNBP, CNN2, CNPY3, COTL1, CSK, CSNK1G3, CWF19L2, CXCR4, CXXC5, CYB561A3, CYBC1, DAZAP2, DDX60, DHX36, DRAP1, DUSP1, EAF2, EEF1B2, EEF1G, EGLN2, EIF1AX, EIF2AK2, EIF3E, ELL3, ELOB, EPSTI1, ERH, FAM107B, FAM133B, FAM177B, FCER2, FCRLA, FKBP1A, FXYD5, GABARAP, GABARAPL2, GADD45B, GAPDH, GBP2, GBP4, GCSAM, GDI1, GDI2, GMFG, GNAS, GNG7, GRINA, GSTP1, GYPC, H1-4, H3-3A, H4C3, HCLS1, HEBP2, HERC5, HLA-A, HLA-B, HLA-DQA1, HLA-DQA2, HLA-DRB5, HLA-E, HMGN1, HMGN3, HNRNPD, HS3ST1, HSPA8, ID3, IER5, IFI16, IFI44, IFI44L, IFIT1, IFIT2, IFIT3, IFITM1, IFITM2, IGFLR1, IL4R, ISG15, ISG20, JCHAIN, JUN, JUNB, JUND, KLF2, LAT2, LIMD2, LSP1, LTB, LUC7L3, LY75, MACROD2, MAL, MAP3K8, MAT2B, MBD2, MIF, MIS18BP1, MOB3C, MPHOSPH8, MRPL23, MS4A1, MT-ATP6, MT-ATP8, MT-CO2, MT-CO3, MT-CYB, MT-ND1, MT-ND2, MT-ND3, MT-ND4, MT-ND4L, MTG1, MTPN, MX1, MX2, MYC, MYCBP2, N4BP2L2, NACA, NAP1L1, NBEAL1, NDUFA13, NEDD9, NFKBIZ, NME2, NMI, NOP53, NPM1, NSA2, NSD3, NT5C3A, NT5E, NUCKS1, ODF2L, PALM2AKAP2, PARP14, PCBP2, PDCD4, PEA15, PFN1, PGK1, PLEKHF2, PLEKHO1, PLPP5, PNPT1, POLD4, POMP, POU2AF1, PPP1CA, PSAP, PSMB10, PSMB9, PSME1, PSME2, PTMA, PTPN1, PTPRCAP, PTPRN2, QSOX1, RAB11B, RAB24, RAB7A, RABEP1, RAC2, RACK1, RBMX, REL, RFTN1, RGS1, RHOA, RNASEK, RNF19A, RSAD2, RSBN1L, S100A4, SAMD9, SAMD9L, SAMSN1, SASH3, SEC62, SELENOT, SELENOW, SELL, SEPTIN6, SERF2, SF3A2, SGSM3, SHOC2, SKP1, SLAMF1, SLC25A42, SLC37A3, SLFN5, SMAP2, SMCHD1, SNX2, SNX8, SP110, SPINT2, SRSF5, STAG3, STK17A, STK4, SYNGR2, SYPL1, TAGLN2, TCF3, TCIRG1, TCL1A, TGFBR2, THOC2, TLE5, TMBIM6, TMED9, TMEM123, TMEM156, TMPO, TNFAIP8, TNFRSF13C, TNFRSF14, TPI1, TPT1, TRA2B, TRAPPC5, TSPAN3, TSTD1, TXNIP, UBA52, UBALD2, UBE2L6, UCP2, UQCR10, UQCR11, UQCRB, UTRN, VAMP5, VCP, VIM, VMP1, VPREB3, WAS, XAF1, XBP1, YBX1, YBX3, ZCCHC2, ZFP36, ZFP36L2, ZNF652, ZNF92

Column: BLOOD_BLD-2022-015451-mmc1.xlsx-supplemental_Table_7-Unnamed_22
Caption: Supplemental Tables 1-13
Genes (404): ABHD14B, ABTB1, ACP5, ACTB, ACTG1, ACTN4, ACTR3, ADAR, AHNAK, AIG1, ALDOA, ALOX5, ANKRD13A, ANXA2, ANXA4, AP1B1, AP1G2, AP2S1, APBB1IP, ARHGAP17, ARHGAP25, ARHGAP30, ARHGEF2, ARHGEF5, ARL5A, ARPC2, ARPC5, ATF6B, ATOX1, ATP2A3, ATP2B1, ATP5F1B, ATP6AP1, ATP6V0B, ATP6V0C, ATP6V0D1, ATP6V0E1, ATP6V1F, AUP1, B2M, BAX, BBC3, BCAS4, BCL7A, BHLHE40, BIK, BLNK, BLOC1S6, BSG, BTN2A2, BTN3A2, C18orf32, C1orf56, CALCOCO1, CAPG, CAPNS1, CAPZB, CARHSP1, CBLB, CCDC69, CCDC88A, CCL17, CCND2, CCNDBP1, CD180, CD19, CD1C, CD24, CD59, CD72, CD74, CD79A, CD79B, CD81, CD82, CD84, CDC37, CDC42SE1, CDK2AP2, CDK5RAP3, CETN3, CFAP251, CFLAR, CIITA, CLIP1, CLN8, CLNK, CLNS1A, CMTM6, COPA, COPZ1, CORO1B, COTL1, CPEB4, CPNE5, CRTAP, CTSA, CTSB, CTSH, CTSS, CUX1, CYB5R3, CYBC1, DAAM1, DARS1, DCXR, DDX17, DHRS9, DNAJC5B, DOCK10, DOK3, DOP1B, DUS2, DYNC1H1, DYNLL1, EBF1, EEF1G, EGLN2, ELK3, EML6, EPS15, ERAP2, EZR, FAM107B, FCER2, FCGR2B, FCRL2, FCRL3, FCRL4, FCRL5, FCRLA, FDPS, FGL2, FGR, FMNL1, FOXP1, FUT8, GABARAP, GABARAPL2, GAK, GAPDH, GCSAM, GDI1, GDI2, GEN1, GPR183, GPR82, GPT2, GRHPR, GRINA, GSN, GTSF1, HCK, HCLS1, HCST, HEXA, HLA-B, HLA-C, HLA-DMA, HLA-DOA, HLA-DPA1, HLA-DQA1, HLA-DRA, HLA-DRB1, HLA-DRB5, HLA-E, HMGN3, HRK, HS3ST1, HSH2D, HTR3A, ICAM3, IFITM1, IGFLR1, IL10RA, IL4R, ILK, INPP5D, IRAG2, IRF3, IZUMO4, JCHAIN, JPT1, KMO, LAMTOR2, LAT2, LBH, LCP1, LENG8, LILRB1, LIMD1, LIMD2, LIMK1, LIMS1, LITAF, LMO2, LMO4, LPXN, LRRK1, LRRK2, LSP1, LYN, MACROD2, MAP3K8, MAP4K1, MARF1, MCL1, MCOLN2, MEF2A, MGAT1, MILR1, MMP24OS, MNDA, MOB1A, MOB3C, MPEG1, MPV17, MRPL40, MRPS6, MS4A1, MT-ATP8, MT-ND4L, MT2A, MTHFD2, MYO1C, MYO1G, NANS, NARF, NAXE, NCOA3, NDUFA13, NECAP2, NEDD9, NFATC1, NFKBIZ, NIBAN3, NLRC5, NME2, NME3, NMT1, NUMA1, OAS1, ORC6, OS9, OSBPL10, OTUB1, PABPC4, PARP14, PARP15, PCED1B, PCSK7, PDE1B, PEA15, PFKL, PGK1, PKIG, PKM, PLCG2, PLEK, PNPLA2, POLD4, POLR2G, POU2AF1, POU2F2, PPM1K, PPP1CA, PPP1R7, PPP2R1A, PRDX1, PSAP, PSMB10, PSMB9, PTAFR, PTPN1, PTPN18, PTPN6, PTPRC, PTPRCAP, PXK, PYHIN1, QSOX1, RAB11B, RAB24, RAB5C, RAC2, RASGRP1, RASSF2, RBBP4, RBM4, RBM42, RBM5, RBM6, RBMX, RFTN1, RFX5, RGS1, RGS13, RHOA, RNASEK, RNF19A, RPA1, RSRP1, SAMSN1, SASH3, SCAMP2, SCAMP3, SDR39U1, SELENOT, SELENOW, SEMA4D, SEPTIN6, SERF2, SERPINA9, SESN3, SETBP1, SFT2D1, SGSM3, SH3BP5, SIGLEC10, SLA, SLAMF1, SLAMF6, SLC20A1, SLC44A2, SLC5A3, SLC75A1, SMIM29, SNRPA, SNX29, SNX8, SOCS1, SORL1, SOX5, SP140, SPI1, SPIB, SPINT2, SPMIP7, SQSTM1, ST3GAL5, STAG3, STXBP2, SYK, SYNGR2, SYS1, SYTL1, SYVN1, TAGAP, TAGLN2, TANGO2, TAP1, TAPBP, TAS1R3, TBC1D10C, TBC1D22A, TBCA, TCF4, TCIRG1, TIMM17B, TMC6, TMEM131, TMEM163, TMEM175, TMT1A, TNFRSF13B, TNIP1, TPI1, TPM3, TPP1, TRABD, TRAFD1, TRAPPC5, TRIB2, TRIM8, TSC22D3, TSPAN3, TUBB6, U2AF1L4, UBA1, UBXN11, UCP2, UHRF2, UQCC2, USP11, VCP, VMP1, VOPP1, VSIR, WBP2, WDFY4, WDR1, WDR83OS, WEE1, WSB1, XBP1, ZBED2, ZBTB32, ZDHHC21, ZEB2, ZFP36, ZMAT3, ZNF207, ZNF608, ZYX

Column: BLOOD_BLD-2022-015451-mmc1.xlsx-supplemental_Table_7-Unnamed_29
Caption: Supplemental Tables 1-13
Genes (833): ABCG1, ACAA1, ACBD3, ACP5, ACTB, ACTG1, ACTN4, ACTR2, ACTR3, ADAM19, ADAM28, ADAP2, ADGRG5, AFF3, AHNAK, AIM2, AKR1A1, ALDOA, ALKBH7, ALOX5, ANKRD12, ANXA11, ANXA2, ANXA4, AP1B1, AP1M1, AP2B1, AP2M1, AP2S1, APBB1IP, ARHGAP17, ARHGAP25, ARHGAP30, ARHGAP4, ARHGAP45, ARHGDIA, ARHGDIB, ARHGEF2, ARHGEF5, ARID1B, ARL5A, ARPC1B, ARPC2, ARPC4, ARPC5, ARRDC1, ATM, ATOX1, ATP2A3, ATP5F1B, ATP5MF, ATP5MJ, ATP5MK, ATP5PO, ATP6AP1, ATP6V0A1, ATP6V0B, ATP6V0C, ATP6V0D1, ATP6V1F, AUP1, BATF, BAX, BBC3, BCL3, BCL7A, BEX2, BEX4, BHLHE40, BHLHE41, BIK, BLK, BOP1, BRK1, BSG, BTK, BTN2A2, BTN3A2, BTNL9, C11orf24, C18orf32, C1QBP, C1orf56, CALM3, CALR, CAMK1D, CAMK2D, CAMP, CAP1, CAPG, CAPN1, CAPNS1, CAPZB, CARD16, CARHSP1, CASP4, CBLB, CBX3, CCDC107, CCDC50, CCDC69, CCDC85B, CCDC88A, CCM2, CCND2, CCNDBP1, CCNL1, CCR6, CCR7, CD164, CD180, CD19, CD1C, CD22, CD24, CD27, CD37, CD47, CD48, CD52, CD69, CD70, CD72, CD74, CD79A, CD79B, CD81, CD82, CD84, CDC37, CDC42SE1, CDC42SE2, CDK2AP2, CDK5RAP3, CETN3, CFAP251, CFL1, CFLAR, CHLSN, CHMP2A, CHORDC1, CHPT1, CIAO2A, CIITA, CIRSR, CLEC2D, CLMB, CLN8, CLSTN1, CLTA, CMPK1, CMTM6, CMTM7, CNN2, COBLL1, COL4A4, COL9A3, COMMD4, COMMD6, COMMD7, COPA, COPE, COPZ1, CORO1A, CORO1B, COTL1, COX5A, CPEB4, CPNE5, CSK, CSNK1G3, CSNK2B, CTSA, CTSB, CTSH, CTSS, CTSZ, CUEDC2, CUX1, CWF19L2, CXCR4, CYB561A3, CYB5R3, CYBC1, DAAM1, DAPP1, DARS1, DBI, DBNL, DBP, DCAF7, DCLRE1C, DCTN2, DCXR, DDIT4, DDX17, DDX18, DEF8, DEGS1, DENND3, DENND4B, DHRS9, DHX36, DIAPH1, DNAJC1, DNAJC19, DNAJC5B, DNASE1, DOCK10, DOK3, DOP1B, DTX1, DUS2, DUSP1, DUSP6, DUT, DYNC1H1, DYNLL1, DYRK2, EBF1, ECH1, ECHS1, ECI2, EEF1A1, EEF1B2, EEF1G, EGLN2, EIF1AX, EIF1AY, EIF2AK2, EIF2S2, EIF3E, EIF3H, EIF4A2, EIF4B, EIF4E2, ELK3, EMC10, EML6, ENO1, ENTPD1, EPB41, ERAP2, ERGIC3, ERH, ETS1, EVI2B, EVL, EZR, FAM107B, FAM133B, FAM219B, FAM32A, FAM50A, FAS, FAU, FCER2, FCGR2B, FCRL1, FCRL2, FCRL3, FCRL4, FCRL5, FCRLA, FCRLB, FDPS, FERMT3, FES, FGD2, FGD3, FGD4, FGL2, FGR, FKBP1A, FLNA, FMNL1, FOXO1, FOXP1, FTH1, FTL, FUT8, GABARAP, GABARAPL2, GADD45B, GAPDH, GAPT, GBP1, GBP2, GDI1, GDI2, GEN1, GET3, GLRX, GLUL, GMFG, GMIP, GNAI2, GNAS, GNG2, GNG7, GPR82, GPT2, GRB2, GRHPR, GRINA, GSN, GSTO1, GTSF1, H1-2, H1-3, H1-4, H2AC20, H3-3B, H4C3, HCK, HCLS1, HCST, HERC5, HEXA, HLA-A, HLA-DMA, HLA-DOA, HLA-DPA1, HLA-DPB1, HLA-DQA1, HLA-DQA2, HLA-DRB1, HLA-DRB5, HMGA1, HMGB1, HMGN3, HMOX1, HNRNPA1, HNRNPC, HNRNPDL, HNRNPL, HNRNPUL1, HRK, HSBP1, HSF1, HSH2D, HSP90AB1, HSPA1A, HSPD1, HSPE1, HSPH1, HTR3A, ICAM3, IER5, IFI35, IFI44L, IFITM1, IFNGR2, IGFLR1, IL10RA, IL10RB, IL16, IL4R, ILF2, ILK, INPP5D, IQGAP1, IRAG2, IRF3, ISCU, ITGAX, ITGB1, ITGB2, ITGB7, ITM2A, ITM2B, IVD, IVNS1ABP, IZUMO4, JAK3, JPT1, JTB, JUN, KCTD7, KDM4B, KLF13, KRT10, LAMTOR2, LAMTOR5, LAPTM5, LAT2, LBH, LCP1, LDHA, LENG8, LIMD1, LIMD2, LIMK1, LITAF, LMO2, LMO4, LPXN, LRRK2, LSP1, LTB, LY6E, LY86, LYN, LYRM4, MACROD2, MAGEA9B, MAML2, MAP3K8, MAP4K1, MARCKS, MARCKSL1, MARF1, MBD4, MCL1, MCM5, MCOLN2, MDFIC, MDM4, MEF2A, METAP2, METTL8, MGST3, MIEN1, MIS18BP1, MLF2, MMP24OS, MNDA, MOB1A, MOB3A, MPEG1, MPV17, MRPL28, MRPL40, MRPS21, MRPS6, MS4A1, MSN, MT-ATP8, MT-CO1, MT-CO2, MT-ND1, MT-ND2, MT-ND3, MT-ND4L, MT-ND5, MT1F, MT2A, MTHFD2, MTMR14, MTSS1, MVP, MXD4, MYH9, MYL6, MYO1C, MYO1G, MZB1, NAA10, NAA38, NACA, NANS, NAP1L1, NAPA, NARF, NBEAL1, NCKAP1L, NCOA3, NCOA4, NCR3, NDUFA13, NDUFA7, NDUFS2, NDUFS4, NDUFV1, NEDD8, NEDD9, NFATC1, NFATC2, NIBAN3, NICOL1, NLRC5, NME2, NME4, NMT1, NOP53, NOPCHAP1, NPM1, NSD1, NSD3, NSMCE1, NSMCE3, NT5C, NT5E, NUB1, NUCKS1, OAS1, ODC1, ODF2L, OGA, OGG1, OPTN, ORC6, OS9, OTUB1, OXR1, PABPC4, PAGR1, PARP1, PARP14, PARP15, PAWR, PCBP2, PCED1B, PCSK7, PDCD4, PDE1B, PEA15, PEBP1, PET100, PFKL, PFN1, PGAM1, PGK1, PGLS, PHACTR1, PHF20, PHPT1, PIGT, PIK3CD, PKIG, PKM, PLAC8, PLCG2, PLD4, PLEC, PLEK, PLEKHA2, PLEKHG1, PLEKHJ1, PMAIP1, PML, PNPLA2, PNRC1, POGZ, POLD4, POLR2E, POLR2G, POLR2I, POLR2J, POLR2L, POMP, POU2F2, PPM1M, PPP1CA, PPP1CC, PPP1R14B, PPP1R18, PPP1R2, PPP1R7, PPP2R1A, PRDX1, PRKAG2, PRMT2, PRR13, PSAP, PSIP1, PSMA6, PSMB10, PSMB3, PSMB9, PSMC1, PSMD14, PSMD2, PSMD4, PSMD8, PSME1, PSME2, PTAFR, PTGES3, PTMA, PTMS, PTPN1, PTPN18, PTPN6, PTPRC, PTPRCAP, PTPRJ, PXK, PYHIN1, RAB11B, RAB11FIP1, RAB24, RAB29, RAB5C, RAC2, RACK1, RALY, RAP1B, RASGRP1, RASGRP2, RASSF2, RB1, RBBP4, RBIS, RBM5, RBM8A, RBMX, RCSD1, REL, RELT, RFTN1, RFX5, RGS13, RHOA, RHOG, RHOH, RHOT2, RIC3, RILPL2, RNASE6, RNASEK, RNF141, RNF181, ROMO1, RPA1, RSBN1, RSL1D1, RSL24D1, RSRP1, RTF2, RWDD1, S100A11, S100A13, S100A4, S100A6, SAMSN1, SASH3, SAV1, SBNO2, SCAMP2, SCAMP3, SCAND1, SCNM1, SDR39U1, SEC11A, SEC62, SELENOF, SELENOM, SELENOW, SEMA4D, SEMA7A, SEPTIN1, SEPTIN6, SEPTIN9, SERF2, SERP1, SERPINA9, SERPINB6, SERPINF1, SESN3, SF3A2, SF3B4, SFT2D2, SGSM3, SH2D3A, SH3BGRL3, SH3BP5, SH3YL1, SHKBP1, SHMT2, SIGLEC10, SINHCAF, SIT1, SKAP2, SLA, SLAMF6, SLC16A4, SLC25A19, SLC25A37, SLC25A5, SLC25A6, SLC2A3, SLC38A1, SLC44A2, SLC50A1, SLC5A3, SLC75A1, SMAP2, SMDT1, SNRNP25, SNRPA, SNRPF, SNX29, SOCS1, SORL1, SOX5, SP140, SPI1, SPIB, SPMIP7, SPTAN1, SRSF5, SRSF7, SSPN, ST3GAL5, STAT3, STAT6, STK17A, STK4, STRBP, STX7, STXBP2, SUGP2, SUSD3, SVIP, SYK, SYNGR1, SYNGR2, SYS1, SYT11, SYTL1, TADA3, TAGLN2, TANGO2, TAP1, TAS1R3, TBC1D10C, TBC1D22A, TBC1D9B, TBCA, TBCB, TCEAL4, TCF7, TCIRG1, TES, TEX9, TFEB, TIMM17B, TIMM8B, TLK1, TLN1, TLR6, TMC6, TMEM131, TMEM134, TMEM163, TMEM175, TMEM238, TMEM243, TMEM258, TMEM60, TMPO, TMT1A, TMX4, TNF, TNFRSF13B, TNIP1, TOMM20, TOMM7, TP53I3, TPI1, TPM3, TPM4, TPP1, TPT1, TRA2B, TRABD, TRAFD1, TRANK1, TRAPPC1, TRAPPC2L, TRAPPC5, TRIB2, TRIM13, TRIM22, TSPAN3, TSPO, TTC3, TUBB6, TUFM, TXNIP, TYK2, TYROBP, U2AF1L4, UBA1, UBA52, UBE2A, UBE2L6, UBL5, UBXN11, UCP2, UHRF2, UQCC2, UQCR10, UQCRB, UQCRQ, UXT, VAV1, VCP, VIM, VMP1, VOPP1, VPREB3, VPS25, VPS35, VSIR, WAS, WASF2, WDFY4, WDR1, WDR83OS, WSB1, XAF1, YIPF3, YWHAB, YWHAZ, ZBED2, ZBTB20, ZBTB32, ZDHHC21, ZEB2, ZFP36, ZMAT3, ZNF106, ZNF207, ZNF580, ZNF608, ZNF652, ZNF718, ZNF791, ZNF92, ZNHIT1, ZYX
